Paper: PMC8082142
Gene lists read by software from the paper's tables and supplementary files (Rummagene). Names were converted to human gene symbols, whatever the organism studied; row order is not kept.

Column: DataSheet_1.docx-3-Gene
Caption: All reagents and cells, and their sources, can be found in **Supplemental Tables 1**  Click here for additional data file
Genes (41): PSMB7, HLA-DPB1, HLA-DQB1, HLA-DPA1, CIITA, HLA-C, TAPBP, HLA-DRB1, TNFSF10, HLA-DOB, PSMB10, HLA-DMA, PSMB8, TNFRSF9, TNFSF13B, CD83, ICOSLG, IDO1, TNFRSF14, CD40, HLA-DQA1, TNFSF4, CD74, HLA-E, IL6, HLA-B, PSMB5, CEACAM1, HLA-DMB, PDCD1LG2, CXCL12, IL32, TAP2, CD274, IL15, PSMB9, PSMD7, TAP1, HLA-DRA, HLA-DRB3, TNFSF15

Column: DataSheet_1.docx-4-Genes_unchanged_in_endothelial_cells_by_TNFα_or_IFNγ
Caption: All reagents and cells, and their sources, can be found in **Supplemental Tables 1**  Click here for additional data file
Genes (30): IL17F, IL12B, CD276, IL2, IL5, TNF, IFNL1, IL17B, IL27, TNFRSF8, TNFSF11, IL19, IL26, IL21, IL22, IL13, CD80, IL9, IL10, IL4, IL20, CD86, IL17A, IFNL2, IL16, IL12A, IL7, TNFSF8, IL3, IL18
